Gene lists read by software from the paper's tables and supplementary files (Rummagene). Names were converted to human gene symbols, whatever the organism studied; row order is not kept.

Genes (431): DLL1, FDFT1, RASGEF1B, MSX1, KCND3, TMCC3, APOD, MYO7B, SYNPR, HMCN1, EFL1, CERKL, GRIN2C, SGTB, CACNG5, MTTP, SMURF1, RPRML, NFIL3, GPRC5B, NR4A1, ITGB5, MBP, PFKM, DYRK4, CPM, PRKAR1B, TPPP, GABRA2, CDCP2, DAAM2, C1QTNF4, UGT8, SLC44A5, SAMD3, KCNS1, SLC2A5, COL6A3, CAP2, SATB1, LGR5, CCNYL1, TPPP3, STK39, ABCA2, CASP10, CRYAB, CRH, CNDP2, ASIC4, NR2F1, RHOC, PPT1, SSTR3, SERPINB8, MN1, MSTN, TAGLN3, KCNJ10, OSBPL1A, LDAH, WHAMM, ELOVL1, KCNJ6, SEPTIN6, LPAR1, NWD2, B3GALT2, MYCBPAP, GRK3, RAPGEF2, CACNB2, KLHL30, MRAS, GDPD4, RASL12, STK10, PDLIM3, SPTAN1, TRAF3, UBXN4, SOX5, FAP, SLC29A4, KNDC1, SSTR1, DDRGK1, ARHGAP22, ASAP1, WDR3, WNT9A, KHDRBS3, HMOX1, RSPO3, KLHL4, ATP2B4, HTR2C, LHFPL3, F2RL2, GOLGA2, CSTB, PLLP, PCCB, DUSP26, RNF157, RHBDF1, TDG, MST1, ID2, ADARB2, NPL, SCD, DIRAS2, NPTXR, EPHA3, ENTREP2, EFNB2, GABBR2, LEMD3, ADCY2, GSN, CNP, SLC8B1, PCSK2, IRF7, MYO5A, GPNMB, HYCC1, CCK, SOX10, KCNA10, CD164, PHF24, HEPACAM, KAZALD1, NDFIP2, FGFR2, SSBP3, C1QL3, SLC66A2, RTN4R, MYO1D, NDRG1, RSAD2, GPX6, CNRIP1, LINGO1, CERS2, GRIA4, FIGNL1, PLD1, CHRM3, ABLIM1, HDAC4, ILDR2, ACAN, ARHGEF6, CLCN2, KIF21B, KLHL40, RRBP1, LUZP2, GCAT, PLD4, BHLHE40, MTCL2, STARD8, GRM2, CD74, SMAP1, GET1, TOX, THSD7A, AMOTL1, NINJ2, DNAJB5, CPNE4, TMEM63A, GJC2, KCNK12, OTOA, PLP1, AIF1L, RASGRF1, SCARB2, TMEM125, PRAG1, TGM4, GLIS3, RARRES1, CTBP1, CENPW, PISD, HIPK2, GAB1, CPNE8, C2orf69, C7, LMO1, AFMID, SYNPO2, CDC42EP3, HAPLN2, ARC, RFTN1, HSPH1, BMP7, SSTR5, ITGAV, FLRT2, DDX51, TNFRSF11B, DENND2A, LVRN, SCNN1B, RAB35, NRXN1, TMEM169, DUSP6, REPS1, GUCY1A1, KCNC2, KIF26A, FABP5, SCPEP1, PADI1, MOSPD2, ADAMTS15, GPSM2, TMPRSS7, VWA5B1, SLC25A30, UNCX, ABTB2, LIFR, BIRC7, ATCAY, NAPEPLD, LRRN4, SNX20, RERE, PACS2, OPRL1, MYO1F, SBNO1, NKX2-2, YWHAH, ENPP6, SMAD3, HKDC1, BTBD8, GPM6A, ANLN, LCAT, SESN1, RASGRP3, ZYG11B, DSCAM, BDNF, BTBD17, PPFIA2, ATP6V1C2, OGFOD2, DTX3L, TMEM233, PDLIM5, SPECC1, NPTX2, MGST1, MC4R, TSPAN3, SLC16A1, KCNJ3, GRAMD4, RASL10B, HNMT, CBFA2T2, SDF2L1, AFAP1L1, TPM4, CHEK1, GLIPR2, M1AP, RTN4RL1, SCUBE3, TRIM25, DEPDC1B, RPS27L, TRMT11, PTPRR, PAQR8, PRICKLE1, PLCL2, APOO, CTNND1, ZNF536, TLCD2, SERPINB5, HMGB2, DUSP4, ERC1, CHST8, KLHL3, C17orf58, SPRED1, NOS1, ATP1A1, PLEK2, CPNE9, SLC13A4, TAFA1, MGAT5B, NPY2R, BARHL1, DBX2, NKX6-2, MAP3K4, BAALC, EPHA7, DUSP5, GRIP1, TSPAN2, GRB10, SNCA, VAMP1, NOS1AP, NCOA2, PPP1R42, HMGCS1, TACC2, SPATA20, OXR1, ABRACL, MARCHF1, PTPRK, ZNF451, CDH19, SH3TC2, PHACTR2, GPR137B, GJB1, FAM53A, CACNA1S, CC2D1B, FHOD3, FA2H, TTYH2, PDP1, CYP39A1, ITGB2, UNC13B, ABHD12, NUP62, MYRF, TMC6, CYBA, DAO, STARD3, RADIL, UBXN2A, ADAMTSL2, PDGFRL, PRRG3, MEF2A, LYPD6, MRPL45, GPR63, CLVS2, KCNV1, NPR2, ITGA4, CENPQ, TRIM63, IGF2, TTC39A, DLGAP1, PLEKHB1, BRINP2, TFIP11, CCN2, C2CD4C, SQLE, PCLO, NELL1, MAB21L2, EPHA5, HSDL2, AACS, NDE1, SYT12, OSBPL11, HS3ST1, ANKRD50, SLX9, REEP3, FOXB1, DBNDD2, SLC60A1, YBX3, PCDHAC2, CYP51A1, MKX, GALC, SERPINE2, SCRG1, GPR137C, ASAP3, DAB1, NTNG1, ILK, CEP15, MYOM2, OLFM1, TRIM39, UST, EGFLAM, SOX8, PPP1R14C, HOMER2, PLEKHH1, FBLN1, BICDL1, PLS1, CEP43, PLCL1, SOD3, ANKRD37, LRRK1, KCTD17, TCF12, TMEM200A
Column: 12864_2021_7466_MOESM1_ESM.xlsx-Table_S1-Unnamed_2
Caption: responsive to the treatment (i.e., males from T-injected eggs that were unambiguously aggressive; Fig. **1**)  Additional file 1: Table S1. Differentially expressed genes between testosterone and control treatment groups. Table S2. Results of a gene ontology biological process statistical enrichment test for differentially expressed genes. Table S3. Results of a gene ontology statistical enrichment test for differentially expressed genes in the male hypothalamus protein-protein interaction subnetwork. Table S4. Differentially methylated CG regions between testosterone and control treatment groups. Table S5. Differentially methylated CH regions between testosterone and control treatment groups. Table S6. Results of a gene ontology statistical enrichment test for genes with differentially methylated CG regions in the male hypothalamus. Table S7. Genes with both differential methylation and mRNA expression between control and testosterone treatments. Table S8. RNA-Seq mapping statistics. Table S9. MethylC-seq mapping statistics

Genes (319): EIPR1, ST6GALNAC3, ASPM, PAPSS1, FMN1, CRACR2A, MDN1, LRP2BP, DUSP22, LYSMD3, SLC13A4, ARFGEF1, TOE1, THAP5, EIF4H, RNF220, TMEM121, ANKRD40CL, SERGEF, SLC25A24, FGF14, SLC25A12, NLN, EXOC1, OLFML2B, TYRO3, TNNT3, ABCA4, CADM2, ME3, CNNM2, LNX2, VAV3, ATP8A2, FHIP2A, PHRF1, RPL14, ST18, ABCC8, EIF4G3, LACC1, ASMT, IGF1R, PRSS12, MAP3K15, DMD, ANO1, NAV1, TP63, CPNE8, CWC15, GUCY1A1, TRMT5, MAP3K21, VOPP1, CFAP58, PPP2R2C, STX8, KLHDC3, FAM184A, CEP112, ELP4, PRMT3, ISCA1, SLC15A1, CDKL5, MMS22L, RBMS3, EPHA1, ST6GALNAC5, LRP11, SLC67A1, ARHGAP42, MBNL2, ZNF462, ANAPC1, GEMIN5, CDK19, PLEKHA7, KYAT3, CAV1, ASPG, WDR59, CARS1, RB1, GSTK1, MOSPD2, REV3L, USH2A, ACTN2, PDE3B, DEPDC7, MND1, DYNC1I1, IFT38, GLI2, TAB3, GRID2, HMCN1, TTBK1, HBE1, MYRF, EPB41L5, CDKAL1, TRABD2A, TRAK2, GPM6B, NEDD4L, TUBGCP5, TBK1, DOCK8, PDHX, OTOG, LHFPL6, AGL, NRXN1, CNKSR2, MLLT10, RAB9A, TMTC4, LHPP, OLFM1, PAPPA, TBC1D1, CDC14A, CPLX1, NAP1L4, CASP2, ADD1, PREP, TMEM182, GABRB1, CLYBL, HHAT, PAN3, DENND1B, MPHOSPH10, LTN1, LARGE1, HSF2, THSD1, PTPRF, RCOR1, ST3GAL3, PRELID3B, DEAF1, STARD3, PAK6, NTNG1, PTDSS1, CREB5, CASR, KCNQ3, RAD23B, SLC24A2, WFS1, ALDH1A2, PPP1R12B, TMEM132C, MRPL22, SLC38A6, NFKB1, PIGK, HACL1, EPSTI1, SUPT3H, DCUN1D4, HMGB1, DTNBP1, BBOX1, SUPT20H, ACO1, GABRR1, ITFG2, RSAD2, MTTP, ARHGAP15, CYFIP1, MEX3A, TDG, ZNF800, ADCY2, M6PR, TSPAN4, ZNF106, AMN1, RNF217, THSD4, GDPD4, UBE2E3, JAZF1, MAGI2, BABAM2, WDFY3, CLCN1, GPCPD1, CMTM7, PPP2R5C, EPS8L2, CRB1, TMTC1, ERI3, MTHFD1L, MIER2, RPAP1, LRP5, CHID1, PLCXD2, SEMA4D, CTNNA3, VCAN, P4HTM, MTA3, RBM6, RSBN1, PARVG, TIMM21, TNS3, F13A1, PIK3C2A, BRAF, RRAS2, SENP1, IFT88, TLL1, RPN2, PLCB4, VPS45, C1orf21, FAXDC2, TFAM, FNBP1L, SOX6, TNPO1, MTMR6, EBF2, STXBP4, RIN2, CYRIB, COMMD10, PCSK2, RASSF7, URB2, DPYD, SLK, FGFRL1, KIAA0232, SNX7, NEK7, ABCG2, MAPKBP1, CLPTM1L, AKAP7, CD8B, IFNAR1, RAPGEF2, SERPINB8, EXOC6B, PNLDC1, USP15, MUC6, POU6F2, CBFB, MTA1, RTKN2, MARF1, DGKQ, IL1RAPL1, RALGPS2, PAK5, USP22, MTRF1, ELOVL7, TMC3, CLDN10, GPC1, TBCD, SERBP1, GALNT18, WDR7, CMIP, NSA2, TAFA1, USH1C, HELT, VPS36, DHRSX, TTC7A, LATS1, GMDS, CPE, SUCLA2, DCUN1D2, STAMBP, SHISA6, ITPK1, KDM2B, UPF3A, SLC16A10, MICAL2, UNC5C, ENOX1, INTS10, DSCAM, LSAMP, CDC20, KHDRBS2, NAA16, GALK2, TMPPE, OXR1, BDH2, TENM4, BRSK2, TAOK3, EVL, VPS13B, CABLES1, SLC24A3
Column: 12864_2021_7466_MOESM1_ESM.xlsx-Table_S4-Unnamed_2

Genes (94): MATN2, EPS8L2, SUPT3H, COL26A1, PSD3, BTBD8, NRP1, TRPC5, AGBL1, ELK3, PPID, ABCG8, RPN2, GFRA1, RREB1, ZCCHC4, SLX4IP, NKAIN3, ITGA9, LRSAM1, TM9SF2, GBF1, RFTN1, LZTS3, BCL2A1, LPP, GAREM1, ME2, NAV1, DISP2, SDR16C5, RGL1, FGFRL1, GEMIN8, HMCN1, PRKCQ, DYSF, DEPDC7, MNAT1, PDZRN4, PAXBP1, MKLN1, LOXHD1, ZFP64, MARF1, RNF220, CACNA2D3, DENND2C, PDE3B, TPK1, RARS2, CLYBL, NRXN1, IGF1R, TAF3, FAM167A, TMEM266, CREB5, MYBPC1, CEP112, AGBL4, PARP11, ATIC, SNX7, CFAP58, BCAS2, VAV3, HDAC4, GALNT7, RPTOR, AFF2, TRAPPC9, SERGEF, MAP3K15, HNRNPA0, IQUB, DNAJC17, HORMAD2, RSF1, MTHFD1L, USH1C, CCDC93, PPFIBP2, KCND3, GALNT1, METTL24, RPAP1, DNAJC13, C8B, NEO1, RCBTB2, ARHGAP15, POPDC3, MME
Column: 12864_2021_7466_MOESM1_ESM.xlsx-Table_S5-Unnamed_2

Genes (19): BTBD8, MOSPD2, SLC13A4, SERPINB8, ADCY2, MYRF, TDG, GDPD4, RSAD2, PCSK2, NRXN1, RFTN1, MTTP, OLFM1, CPNE8, HDAC4, TAFA1, DSCAM, RAPGEF2
Column: 12864_2021_7466_MOESM1_ESM.xlsx-Table_S7-Unnamed_2

Paper: PMC7937265
